Paper: PMC10666228 (part 2 of 4)
Source: Rummagene, which extracts columns of genes from supplementary tables. Genes are given as human symbols even where the study used another organism, and not in the table's order.

Column: ao3c06448_si_002.xlsx-Datasets_S2-Unnamed_5
Caption: ao3c06448_si_002.xlsx
Genes (763): AAK1, AARS1, ABCA3, ABCB10, ABCE1, ABHD10, ABHD18, ABI1, ABLIM2, ACADM, ACAT1, ACD, ACTA1, ACTL6A, ADCY8, ADCY9, ADGRG6, ADH5, AEBP2, AFF4, AGA, AHSA1, AIG1, AK3, AKAP8, ALKBH3, AMD1, AMFR, AMPH, ANAPC13, ANAPC2, ANAPC7, ANXA4, AP1AR, AP1G1, AP3B1, AP4B1, ARFGEF3, ARFIP2, ARHGAP19, ARHGEF10, ARHGEF39, ARID2, ARMC8, ARMCX1, ARPP19, ARRDC2, ASCC1, ASMTL, ATAD1, ATCAY, ATG13, ATOH7, ATP13A4, ATP2A2, ATP5MC3, ATP5MK, ATP6AP2, ATP6V0A1, ATP6V1A, ATXN7L3B, AURKB, B3GAT2, BBLN, BCL7A, BCLAF3, BHLHE22, BIRC2, BIRC6, BLVRA, BRAF, BRAT1, BRIX1, BTBD10, BTBD17, C17orf75, C18orf21, C1orf174, C2CD2, C3orf52, CAB39L, CACYBP, CAMK1G, CAMK4, CAND1, CAP1, CAV1, CBX3, CBX4, CCAR2, CCDC12, CCDC144A, CCDC181, CCDC43, CCDC74A, CCNQ, CCPG1, CCT8, CDC123, CDC20, CDC42EP4, CDC42SE2, CDCA7, CDH10, CDK5RAP2, CDKAL1, CDR2L, CEBPG, CELF1, CELSR1, CENPV, CERS1, CHN1, CHST9, CIRBP, CLDN5, CLMB, CLMP, CLPTM1, CLTC, CMBL, CMPK1, CNNM4, CNOT7, CNRIP1, CNTN6, COL6A3, COLGALT2, COX5A, COX7A2, CPE, CPSF2, CRY1, CRYBG2, CSNK1A1, CSNK1G1, CTCF, CTNND2, CWF19L1, CYB5A, CYBRD1, CYLD, CYP2U1, CYREN, DCAF1, DDIT3, DDIT4, DDX51, DEGS2, DENND2B, DET1, DHRS7, DHX29, DKK3, DMWD, DNAJB6, DOC2B, DTNBP1, E2F3, EAPP, EEF1A2, EFCAB14, EFNA2, EFNB3, EFS, EIF1AD, EIF2S2, EIF5, EIF6, ELMOD2, ELOF1, ELOVL2, ELP1, EMID1, ENG, ENTPD1, EPHA4, ERCC6, ERF, ERVMER34-1, ETF1, ETV3, EXOC8, FAAH2, FAF2, FAM131B, FAM234A, FARSA, FASTKD5, FBP2, FBXO33, FBXO4, FBXO46, FBXW11, FEZF2, FGF11, FGF2, FITM2, FLRT2, FOXA3, FOXJ3, FRG1, FRMD5, FSBP, FUBP1, FXYD5, FYTTD1, G3BP2, GABPB1, GAL3ST4, GALNT1, GAMT, GAPDH, GARS1, GATA3, GDAP2, GEMIN2, GFER, GFM1, GGH, GHITM, GID8, GINM1, GJD3, GLA, GLIPR2, GLOD4, GLRX2, GLRX5, GNL1, GNL3, GOLT1A, GOT1, GPANK1, GPATCH2, GPHRA, GPN2, GPS2, GREB1L, GRHPR, GRIN2D, GSE1, GSTO1, GSTO2, GTF2A1, GTF2B, GTF2H2C_2, H1-2, H1-4, H1-6, H2AC11, H2AC13, H2AC14, H2AC17, H2AC20, H2AC21, H2AC7, H2AC8, H2BC10, H2BC11, H2BC12, H2BC12L, H2BC13, H2BC17, H2BC18, H2BC26, H2BC4, H2BC5, H2BC6, H2BC7, H2BC8, H2BC9, H3-3A, H3C2, H3C7, H4C1, H4C11, H4C14, H4C3, H4C4, H4C9, HAVCR2, HBS1L, HDAC5, HDGFL2, HERC4, HERPUD1, HHAT, HIKESHI, HINFP, HIPK1, HMBOX1, HMGB3, HMGN2, HNRNPH2, HNRNPR, HOXD4, HPR, HS3ST1, HSP90AA1, HSPA12B, HSPA14, HSPA8, HSPE1, HYOU1, ICAM1, ICE2, IDH3A, IGFBPL1, IGFLR1, IL1RAP, ILF2, IMPA2, INKA1, INPP5K, INTS12, INTS2, INTS4, INTS7, IPO11, IQCN, ISCU, ITGA3, ITPR2, JAKMIP3, JMJD7, JUNB, KCMF1, KCNK12, KCNMB2, KCNN1, KDM2A, KDM4A, KIF15, KIT, KLHDC10, KLLN, KPNA6, KRABD5, KREMEN1, LAMA5, LAMP1, LARP1B, LDLR, LEMD1, LEMD2, LGI3, LIN37, LIN52, LIN9, LMOD1, LMTK2, LNPK, LNX1, LPGAT1, LPIN2, LRRC42, LRRC4B, LRRFIP2, LRRTM3, LTO1, LYRM9, LYST, M6PR, MACROH2A2, MAFB, MAK16, MAP1LC3A, MAP3K13, MAP3K2, MAP4K3, MAP7D1, MAP9, MAPK6, MARCKS, MARVELD1, MATR3, MAX, MBTPS2, MCC, MCPH1, MCRS1, MED13, MET, MFAP1, MGAT4C, MICU2, MIPEP, MIPOL1, MLH1, MMUT, MN1, MRC2, MRFAP1L1, MRPL15, MRPL21, MRPL22, MRPL39, MRPL52, MRPL58, MSH6, MTDH, MTERF3, MVK, MXD1, MYO1B, NAA15, NAA16, NAGLU, NAIP, NARS1, NAT10, NBPF9, NCAPD2, NCR3LG1, NDEL1, NDUFA6, NDUFB9, NDUFV3, NEIL2, NELFA, NEMF, NEMP2, NFX1, NIFK, NINJ1, NIPA1, NIPA2, NKD2, NMU, NOC4L, NOL6, NOLC1, NOP56, NOP58, NPAS4, NPLOC4, NRBF2, NRP2, NSMCE3, NTHL1, NTN3, NTS, NUBP1, NUDT21, NUDT4, NUF2, NUP160, NUP58, NUP93, NUTF2, OCRL, OIP5, OPTN, OR6Y1, OSCP1, OTUB2, OTULINL, PA2G4, PAK1IP1, PARM1, PARP2, PASK, PCDHB15, PCDHB16, PCDHB3, PCDHB4, PCGF1, PCID2, PCSK1N, PDCL, PDE4DIP, PDHX, PDRG1, PDZK1, PEX5L, PHF11, PHLDA3, PI4KB, PIAS4, PIGH, PIGQ, PIK3AP1, PIN4, PLCB1, PLCB4, PLCL1, PLCXD2, PLD3, PLEKHA3, PLEKHB2, PLEKHG5, PLEKHM1, PLGRKT, PLK3, PLPBP, PLPPR2, PLXNA1, PLXNC1, PMPCA, PNN, PNPLA8, PODNL1, POLR1C, POLR2I, POLR2K, POMZP3, POU2AF1, PPAN, PPIL4, PPIL6, PPIP5K2, PPM1B, PPP1R15A, PPP1R2, PPP4R2, PRAG1, PRDX2, PRDX3, PREPL, PRMT1, PRODH, PRPF18, PRPF4, PRSS35, PSMB7, PSMD3, PSMD8, PTGIS, PXYLP1, QTRT1, RAB3D, RAB3GAP2, RAB6A, RAB7A, RABGAP1, RAD17, RAD51AP1, RAI2, RARA, RARS2, RASD2, RASSF10, RBBP5, RBM39, RBSN, RC3H1, RC3H2, REC8, REEP1, RFC1, RFX4, RGS20, RHEB, RHEBL1, RHOBTB3, RIN2, RIOK3, RND3, RNF123, RNF167, RNF181, RNF182, RNF39, RNLS, RPA2, RPL3, RPN2, RPS9, RRAGD, RUFY3, RUSC2, RYBP, S100A13, SAFB, SAMD13, SAR1B, SARS1, SAV1, SAXO2, SBDS, SBNO1, SCG2, SEC23B, SEC61A1, SEL1L, SELENOS, SEMA6B, SERINC3, SESN2, SESTD1, SETD1B, SH2D7, SH3BP5, SHISA4, SHLD3, SHOC2, SIAH2, SIPA1L2, SIRT7, SLC17A8, SLC20A1, SLC25A23, SLC29A3, SLC2A4RG, SLC35A2, SLC35E2B, SLC41A2, SLC45A2, SLC4A8, SLC7A5, SMARCC1, SMCR8, SMG5, SMIM17, SMPD1, SMTN, SNAI2, SNAP25, SNX6, SP110, SPAG9, SPDYE16, SPINK5, SPTBN1, SQLE, SREK1IP1, STAG2, STK17A, STRN3, STX6, SUCLA2, SUGP1, SUGT1, SUPV3L1, SUSD6, SYNE1, SYNE4, SYNGAP1, SYNJ1, TAB3, TAF1D, TAF6L, TAX1BP1, TBC1D23, TBL1XR1, TBX6, TCAF1, TCEAL5, TCP1, TEX30, TF, TFIP11, TGFBR1, THOC1, THOP1, THYN1, TIGD3, TIMM10B, TIMM17B, TIMM23B, TM9SF3, TM9SF4, TMEFF1, TMEM120B, TMEM134, TMEM179, TMEM33, TMEM60, TMSB15A, TNFAIP2, TNFRSF10A, TNFRSF10B, TNFRSF11B, TNFSF10, TNK2, TNNT2, TOB1, TOGARAM1, TOMM22, TOP2A, TOPBP1, TP53BP1, TPRKB, TRABD, TRAF6, TRAM1L1, TRANK1, TRAPPC3, TRIB3, TRIR, TSC22D2, TSLIG3B, TSPAN6, TSPYL2, TTC13, TTC3, TTLL5, TWIST2, TXNL1, TYK2, UBAP1, UBE2G2, UBR1, UBTD2, UCHL5, ULBP2, UNC119B, URM1, USP15, USP42, UTP14C, UTP15, VAC14, VCP, VPS11, VPS13B, WARS1, WDCP, WDPCP, WDR3, WDR36, WDR43, WDR82, WDR86, XK, XPO5, XPOT, XRCC6, XRN2, YTHDF2, YTHDF3, ZBED1, ZBTB11, ZBTB12, ZBTB2, ZBTB21, ZBTB6, ZC3H15, ZCCHC14, ZFP30, ZFTRAF1, ZIC4, ZNF136, ZNF184, ZNF207, ZNF283, ZNF33A, ZNF394, ZNF449, ZNF471, ZNF518B, ZNF608, ZNF629, ZNF677, ZNF738, ZNF775, ZNF790, ZNF805, ZNF878, ZNF891, ZNRF2, ZPR1

Column: ao3c06448_si_002.xlsx-Datasets_S2-Unnamed_6
Caption: ao3c06448_si_002.xlsx
Genes (2096): AACS, AAK1, AAMP, AARS1, ABCB10, ABCD3, ABHD12, ABHD17C, ABHD6, ABTB2, ACAD8, ACADS, ACAT1, ACRV1, ACSF3, ACSL3, ACSL5, ACSS2, ACTN4, ACTR5, ACTR6, ACTR8, ACVR2B, ACY1, ADA, ADAM11, ADAM15, ADAMTS16, ADAMTS7, ADAMTS9, ADARB2, ADIPOR1, ADISSP, ADM5, ADNP2, ADORA2B, ADPRHL1, ADRA1D, ADRA2B, AFAP1L2, AFDN, AFF3, AGAP3, AGFG1, AGFG2, AGL, AIM2, AIMP1, AK4, AKAP1, AKAP9, AKIRIN2, ALCAM, ALDH3A2, ALDH6A1, ALDH9A1, ALG11, ALG3, ALG9, ALKBH7, ALKBH8, AMPD2, ANAPC11, ANAPC7, ANKHD1-EIF4EBP3, ANKMY2, ANKRD17, ANKRD18A, ANKRD20A1, ANKRD24, ANKRD37, ANKRD52, ANKS1B, ANKS3, ANKZF1, ANO10, ANTXR2, AOPEP, AP1G1, AP1S2, AP2S1, AP3B2, AP3M2, AP5M1, APBA2, APBA3, APBB2, APH1B, API5, APLP1, APLP2, APOD, APPL1, APRT, AQP11, AQR, ARAP3, ARF1, ARFGEF1, ARFGEF2, ARHGAP10, ARHGAP24, ARHGAP29, ARHGAP32, ARHGAP45, ARHGDIA, ARID2, ARID4A, ARK2C, ARL1, ARL4A, ARL6, ARL6IP1, ARMCX6, ARPC4-TTLL3, ARPC5, ARPC5L, ARRB2, ARSB, ARVCF, ASAH1, ASAP3, ASB1, ASCC2, ASIC3, ASPRV1, ASPSCR1, ATAD2B, ATF1, ATG14, ATG2B, ATG7, ATOX1, ATP1A3, ATP2A2, ATP2B1, ATP2B2, ATP5F1A, ATP5F1D, ATP5MC2, ATP6V0C, ATP6V0D1, ATP6V1A, ATP6V1B2, ATP6V1D, ATP6V1E1, ATP8A1, ATP8B2, ATPAF1, ATR, ATRN, ATXN7L3B, AVPI1, AZIN1, AZIN2, B3GNT7, B4GALNT1, B4GALT5, BAG5, BAIAP2, BAX, BAZ2B, BBOF1, BBS12, BBS5, BBS7, BBX, BCAS1, BCAS3, BCKDHB, BCL2L2, BCL2L2-PABPN1, BCL6B, BCR, BEND3, BET1, BEX5, BFAR, BICRA, BIRC7, BIVM, BKGD, BLMH, BMAL1, BMAL2, BMP2K, BMP4, BMPR1B, BNIP3, BPNT1, BRAP, BRF2, BRINP2, BRK1, BSN, BTBD3, BTF3L4, BTN3A1, BTN3A2, C11orf58, C18orf32, C19orf53, C1orf198, C1orf21, C1orf74, C2CD5, C3orf70, C3orf80, C6orf89, C7orf25, C9orf72, CAAP1, CAB39, CACFD1, CACNA1A, CADM1, CALB2, CALM3, CALR, CAMK2G, CAMKK1, CAMKK2, CAMSAP1, CAMSAP2, CAND1, CAND2, CANT1, CANX, CAP1, CAPN10, CAPN5, CAPZB, CARHSP1, CASK, CASKIN1, CASTOR1, CASZ1, CBFB, CBX2, CBX7, CBY1, CC2D2B, CCDC134, CCDC181, CCDC184, CCDC186, CCDC90B, CCM2, CCNB1IP1, CCNYL1, CCSER1, CCT4, CCT5, CCT8, CD24, CD276, CD44, CD47, CD63, CD70, CD81, CD83, CD9, CDC27, CDC42BPA, CDC42BPB, CDC42SE2, CDC5L, CDC6, CDH12, CDH23, CDHR1, CDK11A, CDK13, CDK14, CDK18, CDK20, CDK2AP1, CDK5RAP1, CDKL2, CDKN1C, CDO1, CDON, CDV3, CEBPB, CEL, CELF4, CEMIP2, CEP120, CEP126, CEP192, CEP290, CEP57, CEP57L1, CEP97, CER1, CERK, CFAP144, CFAP300, CFAP36, CFAP43, CFAP53, CFAP70, CFAP97, CFC1, CFD, CFL1, CGREF1, CHCHD1, CHCHD7, CHD8, CHGA, CHGB, CHKA, CHMP2A, CHMP4A, CHMP4B, CHMP7, CHRD, CHRDL1, CHRM2, CHRNG, CHST12, CHSY1, CIAO1, CIAO2B, CIAO3, CILK1, CIRBP, CISD1, CISH, CIZ1, CLASP2, CLCN5, CLDN1, CLINT1, CLK1, CLNS1A, CLSTN2, CLTC, CMTM3, CMTR1, CNBP, CNEP1R1, CNIH1, CNOT1, CNOT10, CNOT2, CNOT6, CNPPD1, CNTN1, CNTN4, CNTNAP5, CNTRL, COA1, COG2, COG5, COL11A2, COL1A1, COL5A1, COLEC11, COPA, COPE, COPS8, COQ9, CORO1B, CORO2B, COX16, COX19, COX7C, COX8A, CPEB4, CPM, CPNE5, CPNE7, CPOX, CPSF6, CRABP1, CRADD, CRB2, CRBN, CREB3L4, CREG2, CREM, CRH, CRIPT, CRTAC1, CRY2, CRYBA1, CSDE1, CSE1L, CSRNP2, CSRP1, CSTF3, CTCF, CTDSPL, CTH, CTPS2, CTR9, CTSA, CTSV, CTTN, CTTNBP2, CTTNBP2NL, CTXN1, CUL3, CUL9, CYB561D2, CYB5D2, CYP3A5, DAAM1, DAB2, DACH1, DAG1, DAGLB, DAP, DARS1, DAZL, DBNDD2, DBP, DCAF11, DCAF12, DCAF5, DCAF7, DCAKD, DCBLD1, DCN, DCP1A, DCTN1, DCTN2, DCTN5, DCTPP1, DCUN1D3, DCXR, DDB1, DDOST, DDRGK1, DDX19B, DDX39A, DDX39B, DDX3X, DDX50, DDX51, DDX52, DDX59, DEDD, DEF8, DEK, DENND4A, DENND6B, DES, DESI2, DGKA, DGKK, DHDH, DHRS1, DHX15, DHX16, DHX37, DHX9, DIAPH1, DIMT1, DIP2C, DLG5, DLGAP4, DLK1, DLX2, DMAC1, DMAC2L, DMD, DMXL2, DNAAF3, DNAJB6, DNAJC12, DNAJC14, DNAJC21, DNAJC3, DNAJC30, DNAJC4, DNAJC5, DNASE1L1, DNM1L, DNM2, DNPEP, DNPH1, DOCK4, DOP1A, DPH3, DPH7, DPY19L4, DRG2, DST, DTYMK, DUSP1, DUSP22, DUSP23, DUSP3, DYM, DYNC1H1, DYNC2H1, DYNLRB1, DYRK1A, DYRK2, DYRK4, E2F6, EAPP, EBF4, EBNA1BP2, EBPL, ECHDC3, EDEM2, EDEM3, EEF1A1, EEF1AKMT1, EEF1G, EEF2K, EFEMP2, EFHB, EFTUD2, EHD4, EI24, EID1, EID2B, EIF1, EIF1B, EIF2A, EIF3A, EIF3B, EIF3G, EIF3H, EIF3I, EIF3J, EIF3M, EIF4EBP1, EIF4EBP2, EIF4G1, EIF4G3, EIF5, EIF5B, ELL2, ELMO3, ELN, ELOB, ELOVL1, EMC1, EML1, EML2, EML3, EMP1, EMSY, ENDOG, ENDOV, ENOPH1, ENPP2, ENSA, ENTPD2, ENTREP1, ENTREP2, ENTREP3, EPB41L2, EPC1, EPCAM, EPHA1, EPHX4, ERAP1, ERCC5, ERCC6, ERCC6L2, ERGIC2, ERI1, ESCO1, ESD, ETFDH, ETHE1, ETS2, ETV1, EVA1A, EVI2A, EXOC1, EXOC2, EXOC4, EXOC7, EXOSC1, EXOSC5, EXTL1, EXTL2, F2RL1, FABP5, FABP7, FAH, FAIM, FAM110B, FAM117B, FAM120B, FAM120C, FAM171A2, FAM193B, FAM20B, FAM222A, FAM222B, FAM3A, FAM43B, FAM53B, FANCM, FARP1, FARP2, FASTKD2, FAU, FBN3, FBXL4, FBXO11, FBXO21, FBXO30, FBXO31, FBXO45, FBXW4, FBXW8, FCGRT, FCHSD2, FDX2, FDXACB1, FEM1C, FERMT2, FEZ2, FGD3, FGD5, FGF17, FGF7, FGR, FIBCD1, FIBIN, FIP1L1, FKBP15, FKTN, FLCN, FLII, FLOT2, FLRT3, FMNL3, FN3K, FNDC3B, FNTA, FOXD1, FOXH1, FOXI3, FOXN3, FOXO1, FOXO3, FRAT1, FRAT2, FRMD8, FRY, FRZB, FSCN1, FSD1L, FST, FTSJ3, FUCA2, FUNDC2, FZD8, G2E3, G6PC3, G6PD, GAB2, GABPA, GABRA2, GABRG2, GAD2, GAK, GALNT1, GALNT16, GALNT7, GALNT8, GALNT9, GANAB, GANC, GATAD1, GATAD2A, GBF1, GCLM, GDI2, GET3, GFPT1, GGPS1, GGT7, GHDC, GHITM, GID4, GID8, GIPR, GIT2, GJA1, GJA4, GKAP1, GLCCI1, GLDN, GLI3, GLIS2, GLRX, GLS2, GLYR1, GMEB2, GNB1, GNG10, GNL3L, GNS, GOLGA2, GOLGA8A, GOLGB1, GOLM2, GPAA1, GPAM, GPBP1, GPHRA, GPNMB, GPR108, GPR171, GPR68, GPR75, GPSM1, GRB2, GREM2, GRHPR, GSR, GSTM3, GTF2A2, GTF2I, GTF2IRD1, GTPBP1, GTPBP6, GUCA1A, GUCY1A2, GUSB, GYG1, GYG2, H2AC7, H2AC8, H2AZ2, H2BC3, H3C12, H4C6, HACD4, HACL1, HAGHL, HAPLN3, HAS1, HDAC6, HDAC8, HDLBP, HDX, HEATR6, HECTD4, HECW1, HECW2, HELQ, HERC2, HERC5, HES7, HFM1, HGS, HHIP, HHIPL1, HIF1A, HINT1, HIVEP1, HK1, HM13, HMBS, HMGXB4, HNRNPA1, HNRNPC, HOMEZ, HOXB2, HPN, HPS5, HPS6, HRAS, HRC, HS6ST1, HS6ST2, HSCB, HSD17B8, HSPA12A, HSPA5, HTRA2, HUWE1, HYDIN, HYOU1, ICA1L, ICE1, IDE, IDH2, IER3, IFI27L1, IFI6, IFIT1, IFIT3, IFNAR1, IFT122, IFT140, IFT172, IFT81, IGF2R, IGSF1, IGSF9, IGSF9B, IK, IL17RA, IMP4, IMPA1, IMPDH2, INPP5F, INTS11, INTS14, INTS4, INTS6L, IP6K1, IPO8, IQCK, IQSEC3, IRAK1, IRAK1BP1, IRAK2, IRS1, IRX1, ISG15, ISG20, ITGA6, ITGA9, ITGB1, ITGB5, ITPR3, ITSN1, ITSN2, IVNS1ABP, JAGN1, JAK2, JARID2, JMJD7, JRK, KANSL1L, KAT7, KATNAL2, KBTBD2, KBTBD8, KCNC3, KCNH7, KCNH8, KCNJ8, KCNK12, KCNQ5, KCTD1, KCTD20, KCTD7, KDELR3, KDM2A, KDSR, KIAA0040, KIAA0408, KIAA0930, KIAA1217, KIAA1549, KIAA2013, KIF13A, KIF1A, KIF21A, KIF26A, KIF3A, KLF6, KLHDC2, KLHDC8A, KLHL1, KLHL15, KLHL20, KLHL3, KLHL35, KLRG2, KMT2C, KMT5C, KPNA3, KPNA5, KRR1, KRT222, L3MBTL4, LAGE3, LAMP5, LANCL2, LAP3, LARS1, LCA5, LCMT1, LDB2, LDHD, LDLRAD3, LEFTY2, LFNG, LGALS14, LGALS8, LGI3, LGR4, LHFPL6, LHPP, LIAT1, LIG3, LIMK2, LIN7B, LIN7C, LLGL1, LMO3, LMX1B, LNPEP, LNPK, LOXL3, LPIN2, LPIN3, LPXN, LRBA, LRCH4, LRP1, LRP2, LRPPRC, LRRC24, LRRC32, LRRC40, LRRC41, LRRC47, LRRC49, LRRFIP2, LSM1, LSM10, LSM14A, LTB4R, LUC7L2, LUZP1, LY96, LYPD6, LYPLA1, LYPLA2, LYRM4, LZTFL1, MAB21L1, MACIR, MADCAM1, MAFG, MAGI3, MAN1A1, MAP2K2, MAP2K6, MAP3K1, MAP3K3, MAP3K9, MAP4K4, MAPK11, MAPK15, MAPK1IP1L, MAPK4, MAPK7, MAPK8IP3, MAPKAP1, MAPRE2, MAPRE3, MAPT, MATR3, MAZ, MBD3, MBNL1, MBTD1, MCCC2, MCEE, MCHR2, MCM4, ME1, MEAF6, MECR, MED1, MED14, MED18, MED23, MED30, MED7, MEF2B, MEST, METAP2, METTL13, METTL9, MEX3A, MEX3B, MEX3C, MFGE8, MFHAS1, MFN1, MGAT1, MGAT4B, MGAT5B, MIA2, MIA3, MIB1, MIDEAS, MIDN, MIX23, MKRN3, MKS1, MLF1, MMAA, MMP16, MMP2, MMRN1, MOB3A, MOK, MPDZ, MPG, MPPE1, MPPED2, MPST, MRFAP1, MRM3, MRNIP, MRPL18, MRPL36, MRPL41, MRPL43, MRPL44, MRPL45, MRPS10, MRPS28, MRPS35, MRPS5, MRTFA, MS4A4E, MSH3, MSI1, MSRA, MSRB1, MT-ATP8, MT-CO2, MT-CO3, MT-CYB, MT-ND1, MT-ND2, MT-ND6, MTARC1, MTCL2, MTERF4, MTHFD1L, MTIF2, MTLN, MTMR3, MTMR6, MTOR, MTREX, MYBPC1, MYCN, MYG1, MYL12B, MYL6B, MYO16, MYO7A, MYRIP, MYT1, MZT2A, MZT2B, N4BP2, NAA35, NACC2, NALF1, NAP1L3, NAP1L4, NAPEPLD, NAPRT, NAT14, NAT9, NBAS, NBL1, NBN, NBPF15, NCBP1, NCBP3, NCKAP1, NCOA1, NCOA3, NCOR1, NCOR2, NDE1, NDFIP1, NDP, NDUFA2, NDUFAB1, NDUFAF7, NDUFB11, NDUFB8, NDUFS2, NDUFS7, NECTIN2, NEDD4, NEGR1, NEK11, NELFB, NELL1, NEXN, NF2, NFATC3, NFKB1, NFKBIB, NFKBIE, NFXL1, NGEF, NGFR, NGLY1, NHLRC3, NHSL3, NIBAN2, NID1, NIN, NINL, NIP7, NIPA2, NIPSNAP2, NISCH, NKAIN1, NKAP, NKAPL, NKD1, NMRK2, NNAT, NOC3L, NOL10, NOL4, NOL6, NOL8, NOP53, NOTCH2, NPAS4, NPAT, NPEPL1, NPM3, NPTN, NRCAM, NRDC, NRGN, NRSN2, NSRP1, NT5C2, NT5C3A, NT5DC2, NT5M, NTAN1, NTMT1, NTNG1, NUB1, NUBPL, NUDT7, NUMA1, NUP205, NUP210, NUP214, NUP85, NUP88, NUP98, NUS1, NUTM2B, OAZ1, OBSL1, OCEL1, OCIAD2, OGA, OGT, OLFM1, OMA1, OPLAH, OR1F1, ORAI2, OSBPL11, OSGIN1, OTOL1, OTUD1, OTUD5, OTUD6B, OXNAD1, P2RY1, P4HA1, P4HA2, PACSIN1, PAF1, PAIP1, PAIP2, PALD1, PAM, PANX2, PAPOLG, PARG, PARK7, PARP10, PARVA, PARVB, PATL1, PBLD, PBX3, PC, PCBD1, PCBP1, PCDH17, PCDH8, PCDHGA2, PCGF2, PCM1, PCNX3, PCSK4, PDCD11, PDCD2, PDCD4, PDCD6IP, PDCD7, PDE11A, PDE2A, PDHB, PDIA4, PDXDC1, PDYN, PDZD11, PDZD2, PDZRN3, PEDS1, PEF1, PEG10, PELI2, PER1, PER2, PEX16, PEX2, PFDN4, PFDN5, PFKFB3, PFKM, PGAM2, PGAP6, PGBD2, PGM2L1, PGM3, PGM5, PGRMC2, PGS1, PHACTR1, PHB2, PHF12, PHF20L1, PHF8, PHGDH, PHKA1, PHKA2, PHLDB1, PHLPP2, PHTF1, PHTF2, PHYH, PI4K2A, PIEZO1, PIGC, PIGS, PIGX, PIK3C2A, PIK3C2B, PILRB, PINLYP, PIP4K2C, PIP5K1A, PIPOX, PITPNB, PKD2, PKNOX2, PKP2, PLAAT1, PLAG1, PLCD1, PLD2, PLEKHA4, PLEKHG4B, PLOD2, PLPP3, PLPP5, PLSCR3, PNPLA2, PODN, POFUT4, POLA2, POLDIP2, POLDIP3, POLI, POLM, POLR1E, POLR1H, POLR2A, POLR2E, POLR3K, POLRMT, POMC, POU6F2, PPA2, PPCS, PPDPF, PPFIA2, PPFIA3, PPFIBP1, PPIC, PPIL3, PPM1F, PPOX, PPP1CB, PPP1R12A, PPP1R13B, PPP1R14B, PPP1R14C, PPP1R26, PPP1R3G, PPP2R2A, PPP2R3B, PPP2R3C, PPP3R1, PRDM4, PRDM8, PRICKLE2, PRIMA1, PRIMPOL, PRKACA, PRKAG1, PRKAG2, PRKAR2B, PRKN, PRMT2, PRMT2IP, PROM1, PRPF38A, PRPF40B, PRPF6, PRPF8, PRPS1, PRR12, PRR3, PRR36, PRRC2C, PRRT1, PRX, PSAT1, PSEN1, PSMA2, PSMA7, PSMD1, PSMD12, PSMD9, PSME1, PSPC1, PTCD3, PTCH2, PTGER3, PTPN13, PTPN18, PTPN20, PTPN4, PTPRA, PTPRM, PTRHD1, PUF60, PUM2, PWWP2A, PYGL, PYURF, QDPR, QTMAN, RAB10, RAB1A, RAB1B, RAB23, RAB31, RAB35, RAB3GAP1, RAB3IL1, RAB3IP, RAB40A, RAB4A, RAB5C, RAB7A, RAB8B, RABEP2, RABL2A, RAC3, RACK1, RAD21, RAD54L2, RALA, RALGAPA1, RALGAPA2, RALGAPB, RALGDS, RALGPS1, RALYL, RAMP3, RANBP6, RAP1B, RAP2C, RAPGEF4, RASAL2, RASD1, RASD2, RASGEF1A, RASL10B, RASSF2, RB1, RBFOX1, RBM22, RBM26, RBM5, RBMS3, RBPJ, RBPMS, RBX1, RCBTB1, RCN2, RCOR2, RELCH, RELL2, RELN, REPS1, RETSAT, RFK, RGMB, RGPD6, RGS11, RGS7, RHCE, RHOBTB1, RHOBTB2, RHOH, RHOJ, RHOQ, RIDA, RIGI, RILPL1, RIMS3, RIPK1, RIPPLY2, RITA1, RLBP1, RMND5A, RNASET2, RND1, RNF10, RNF111, RNF112, RNF113A, RNF130, RNF138, RNF139, RNF150, RNF152, RNF169, RNF170, RNF187, RNF214, RNF216, RNF31, RNF32, RNF4, RNF40, RNF8, RNPC3, ROMO1, ROR2, RPGR, RPL10, RPL11, RPL14, RPL17, RPL17-C18orf32, RPL18, RPL18A, RPL19, RPL21, RPL23, RPL23A, RPL27, RPL27A, RPL28, RPL29, RPL30, RPL32, RPL35, RPL35A, RPL36A, RPL37, RPL37A, RPL4, RPL8, RPLP0, RPLP1, RPLP2, RPP14, RPRD2, RPS10, RPS10-NUDT3, RPS13, RPS15, RPS15A, RPS17, RPS19, RPS20, RPS21, RPS23, RPS27, RPS28, RPS29, RPS3, RPS4X, RPS5, RPS6, RPS6KA1, RPS6KB2, RPS8, RPSA, RPUSD2, RRAGC, RRBP1, RRM1, RRP1B, RSBN1, RSF1, RSU1, RTF1, RTKN, RTL1, RTL10, RTL6, RTL8C, RUBCN, RUMY1, RUNDC1, RUNDC3A, RWDD2A, RXRB, RYK, RYR1, RYR3, S1PR1, SALL2, SAMD1, SAMHD1, SAMTOR, SAP30BP, SATB1, SCAF1, SCAMP4, SCAPER, SCARF2, SCD5, SCLT1, SCMH1, SCN1A, SCNN1D, SCUBE2, SCYL2, SDCBP, SDHAF1, SDHC, SEC11A, SEC14L5, SEC16A, SEC22C, SEC24B, SEC24D, SEC31A, SEC62, SECISBP2, SEL1L, SELENOM, SELENOW, SEMA6B, SENP6, SENP7, SEPHS2, SEPTIN8, SERF1B, SERPINB1, SERPINB8, SERPINB9, SERPINH1, SESN1, SET, SETD2, SETD4, SETD6, SETD7, SETX, SFT2D1, SFXN1, SFXN4, SGF29, SGIP1, SGK2, SH2D4A, SH3BGR, SH3BP4, SH3BP5L, SH3D19, SH3PXD2B, SHARPIN, SHF, SHISA6, SHISAL1, SIAH3, SIK1, SIK2, SKA2, SKIC3, SLC10A7, SLC12A8, SLC16A1, SLC16A13, SLC16A3, SLC18A1, SLC22A5, SLC25A17, SLC25A37, SLC25A4, SLC25A42, SLC25A46, SLC25A6, SLC27A2, SLC29A3, SLC2A13, SLC31A2, SLC32A1, SLC35A4, SLC35B2, SLC35E3, SLC35F6, SLC35G2, SLC38A12, SLC38A7, SLC38A9, SLC39A14, SLC39A3, SLC46A1, SLC4A1AP, SLC61A1, SLC66A2, SLC6A11, SLC7A10, SLC9A8, SLCO1A2, SLITRK5, SLX4IP, SMARCAD1, SMARCAL1, SMARCD3, SMARCE1, SMG8, SMIM3, SMIM8, SNAP29, SNAPC2, SNCB, SND1, SNRNP25, SNRNP27, SNTB1, SNTG2, SNX25, SNX27, SNX4, SNX6, SOBP, SORBS1, SORD, SP2, SP9, SPCS3, SPEF2, SPG11, SPIN1, SPIN4, SPINT2, SPOCK2, SPON1, SPOP, SPP1, SPRED2, SPRED3, SPRY4, SPTBN1, SPTLC2, SRBD1, SRCAP, SRGAP2, SRGN, SRP68, SRPK3, SRPRB, SRRM1, SRRM3, SS18L1, SSH2, SSRP1, SSTR1, ST3GAL6, STAG1, STAR, STARD10, STARD13, STARD3NL, STARD8, STAT5A, STAT5B, STAU1, STBD1, STK33, STMN3, STOX2, STX10, STX18, STX2, STX3, STX5, STX6, STXBP6, SUB1, SUCLG1, SUCO, SUGCT, SULF1, SULT1A1, SUPT4H1, SURF1, SUZ12, SVIP, SYMPK, SYNE1, SYNJ2BP-COX16, SYNM, SYT1, SYT4, SYVN1, SZRD1, SZT2, TADA2A, TADA3, TAF1, TAF3, TAF4B, TAGLN, TAMM41, TAP2, TATDN1, TAX1BP3, TBC1D14, TBC1D22A, TBC1D23, TBC1D30, TBC1D32, TBC1D7, TBCC, TBKBP1, TBL1X, TCEA1, TCF20, TCP11L1, TDP2, TDRD7, TEAD1, TECPR2, TEDC1, TENM1, TENM4, TENT4A, TERF2, TES, TESC, TESMIN, TET3, TEX10, TFB1M, TFB2M, TGFBR1, TGFBR2, TGFBR3L, THADA, THAP9, THBS2, THEM4, THNSL2, THSD4, TIAL1, TIGD4, TIMCC, TIMM21, TIMM22, TIMP2, TIMP4, TJP3, TLCD3A, TLCD4-RWDD3, TLE1, TLE4, TLN1, TLR4, TM9SF1, TMA7, TMED5, TMED9, TMEM107, TMEM120A, TMEM121, TMEM132A, TMEM132B, TMEM143, TMEM14B, TMEM14C, TMEM160, TMEM164, TMEM186, TMEM218, TMEM231, TMEM265, TMEM38B, TMEM50A, TMEM50B, TMEM52, TMEM62, TMEM74B, TMEM8B, TMPO, TMUB2, TNFRSF10A, TNFRSF1A, TNFRSF21, TNKS, TNNC2, TNPO1, TNRC18, TNS3, TNXB, TOMM34, TOP1MT, TOPORS, TOR1A, TOR1AIP1, TP53BP2, TP53I3, TPMT, TPRG1L, TRAF4, TRAK2, TRAM2, TRAP1, TRAPPC11, TRAPPC6A, TRAPPC8, TREX1, TRH, TRHDE, TRIB2, TRIB3, TRIM13, TRIM22, TRIM24, TRIM33, TRIM36, TRIM46, TRIM65, TRIM66, TRIM7, TRIP4, TRMT112, TRMT1L, TRMT2A, TRMT6, TRO, TRPM3, TSLIG3B, TSPAN18, TSPAN33, TSPAN7, TSTD2, TTC12, TTC17, TTC27, TTC39B, TTC9, TTYH3, TUBA1C, TUBGCP5, TUFM, TUT4, TUT7, TVP23C-CDRT4, TXLNG, TXN, TXNDC17, TYW1, TYW3, U2SURP, UAP1, UBA1, UBA3, UBA52, UBA6, UBAC2, UBAP2, UBE2B, UBE2D1, UBE2D3, UBE2E1, UBE2L6, UBE2Z, UBE4A, UBFD1, UBL5, UBL7, UBP1, UBQLN2, UBR2, UBR4, UBR5, UBXN1, UBXN11, UBXN4, UBXN6, UCK1, ULK1, UMPS, UNC13A, UNC5A, UPF3A, UPP1, UQCC3, UQCRH, USB1, USF2, USP11, USP12, USP14, USP19, USP21, USP27X, USP33, USP47, USP7, UTP20, UTRN, VANGL2, VARS2, VBP1, VCF1, VENTX, VEPH1, VEZF1, VGF, VMA22, VPS11, VPS13C, VPS13D, VPS35L, VPS39, VPS45, VPS52, VPS54, VPS8, VRK2, VSTM2B, VTA1, VTI1A, WAC, WARS2, WASF3, WASHC1, WASHC5, WBP4, WDR1, WDR19, WDR45B, WDR46, WDR5, WDR59, WDR6, WDR70, WDR83, WDR89, WDR90, WDR91, WFDC1, WFIKKN2, WNK1, WNK2, WNT5B, WSCD1, WSCD2, WTIP, WWP1, XAB2, XIAP, XPO4, XPO6, XPOT, XRCC1, XYLT2, YAF2, YARS2, YIPF1, YIPF2, YIPF4, YOD1, YPEL1, YRDC, YTHDC1, YWHAG, ZBED6, ZBTB10, ZBTB12, ZBTB21, ZBTB33, ZBTB46, ZC3H10, ZC3H11A, ZCCHC14, ZCCHC17, ZDHHC3, ZDHHC5, ZEB1, ZFAND2B, ZFHX3, ZFP2, ZFP36L1, ZFP69, ZFP91, ZFX, ZFYVE26, ZFYVE28, ZFYVE9, ZMAT2, ZMYM2, ZMYM3, ZNF112, ZNF133, ZNF143, ZNF165, ZNF189, ZNF19, ZNF2, ZNF20, ZNF213, ZNF219, ZNF275, ZNF28, ZNF292, ZNF30, ZNF318, ZNF33A, ZNF415, ZNF43, ZNF430, ZNF446, ZNF483, ZNF484, ZNF493, ZNF507, ZNF519, ZNF536, ZNF555, ZNF570, ZNF571, ZNF598, ZNF623, ZNF641, ZNF658, ZNF66, ZNF668, ZNF678, ZNF69, ZNF692, ZNF700, ZNF724, ZNF740, ZNF761, ZNF768, ZNF771, ZNF784, ZNF79, ZNF790, ZNF799, ZNF804A, ZNF823, ZNF850, ZNF93, ZNHIT1, ZNHIT3, ZSCAN1, ZSCAN22, ZSCAN9, ZZZ3
